Paper: PMC4391239
Gene lists read by software from the paper's tables and supplementary files (Rummagene). Names were converted to human gene symbols, whatever the organism studied; row order is not kept.

Column: fncel-09-00138.nxml--Gene
Caption: Table **1**  AD-associated genesRare variantsAPPPSEN1PSEN2ADAM10TREM2PLD3AKAP9GRN*MAPT*PRNP*Common variantsAPOEBIN1CR1ABCA7FERMT2HLA-DRB5-DRB1CD2APPTK2BINPP5DCUGBP-CELF1CD33SLC24A4-RIN3ZCWPW1MEF2CNME8MS4A clusterEPHA1PICALMCLUCASS4SORL1DSG2
Genes (25): MEF2C SORL1 PICALM FERMT2 BIN1 PLD3 ADAM10 APP TREM2 INPP5D PSEN2 CLU CD33 ZCWPW1 EPHA1 CD2AP PTK2B PSEN1 NME8 DSG2 AKAP9 ABCA7 APOE CR1 CASS4
